Paper: PMC10701093
Gene lists read by software from the paper's tables and supplementary files (Rummagene). Names were converted to human gene symbols, whatever the organism studied; row order is not kept.

Column: supplementary_tables_bbad440.xlsx-Supplementary_table_3-Unnamed_1
Caption: eGTEx [6], eQTL catalog [3], BLUEPRINT epigenome project [7] and our curated sc-eQTL resource (**Table S1**)  Click here for additional data file
Genes (42): ARNT, BHLHA15, BLTP3A, C9orf78, CASP10, CASP8, CCDC117, CCDC97, CCHCR1, CFLAR, CHMP2B, CREB3L4, FLACC1, GEMIN4, GGCX, GK5, HLA-DQA1, HLA-DQA2, HOXB2, LAPTM4A, LDAH, MDM4, MLPH, MMP7, MRPL52, MTX1, MYO9B, NUCKS1, PDLIM5, PM20D1, POLI, PPP1R14A, RAB29, RAD9A, RGS17, SLC39A13, SNRPC, SUPT4H1, TBX1, TLCD3A, TMPRSS2, ZNRF3

Column: supplementary_tables_bbad440.xlsx-Supplementary_table_4-Table_S4_Sc-eQTL-colocalized_genes_with_systemic_lupus_erythematosus
Caption: eGTEx [6], eQTL catalog [3], BLUEPRINT epigenome project [7] and our curated sc-eQTL resource (**Table S1**)  Click here for additional data file
Genes (28): APOM, BLK, BTN3A2, CEND1, CLIC1, EIF3G, GPANK1, HIBCH, HLA-A, HLA-DMA, HLA-E, HLA-F, HMCES, IER3, IFT122, IRF7, MTMR9, POLR1H, PPT2, RING1, RNF5, RPL10A, SH2B3, TAF11, TOMM40L, UBE2L3, VARS2, YDJC

Column: supplementary_tables_bbad440.xlsx-Supplementary_table_5-Table_S5_eQTL-colocalized_genes_with_systemic_lupus_erythematosus
Caption: eGTEx [6], eQTL catalog [3], BLUEPRINT epigenome project [7] and our curated sc-eQTL resource (**Table S1**)  Click here for additional data file
Genes (14): BLK, C2, C4A, C4B, CCDC116, CLIC1, CYP21A2, DRD4, FAM167A, HLA-G, NEU1, TYK2, UBE2L3, ZKSCAN4
